Gene lists read by software from the paper's tables and supplementary files (Rummagene). Names were converted to human gene symbols, whatever the organism studied; row order is not kept.

Genes (6): EGFR, PKM, GLUD1, IDH1, NQO1, MDH2
Column: bsr-42-bsr20212002.nxml--Enzyme
Caption: have proved extremely valuable in understanding the role of enzymes in health and disease [**2**]  The molecular mechanisms of enzymes involved in signaling and metabolism highlighted in this reviewEGFRGLUD1IDH1LDHMDHNQO1PKM2

Paper: PMC8819661
